Source: Rummagene, which extracts columns of genes from supplementary tables. Genes are given as human symbols even where the study used another organism, and not in the table's order.

Genes (18): TP53, PALB2, PMS2, MSH6, NF1, MLH1, BRIP1, RAD51D, ATM, MSH2, BRCA2, STK11, PTEN, CHEK2, RAD51C, CDH1, NBN, BRCA1
Column: 41598_2019_Article_55515.nxml--Gene_symbol
Caption: For the analysed regions, on average 20**3**  Variants of unknown clinical significance identified in a Norwegian breast and ovarian cancer cohortdbSNPATMBRIP1CDH1CHEK2FANCFMLH1MSH2MSH6NBNNF1PMS2

Genes (11): PMS2, NF1, ATM, MSH2, NBN, BRIP1, CDH1, FANCF, MLH1, MSH6, CHEK2
Column: 41598_2019_Article_55515.nxml--Gene
Caption: For the analysed regions, on average 20**3**  Variants of unknown clinical significance identified in a Norwegian breast and ovarian cancer cohortdbSNPATMBRIP1CDH1CHEK2FANCFMLH1MSH2MSH6NBNNF1PMS2

Paper: PMC6934654
